Paper: PMC6273907
Gene lists read by software from the paper's tables and supplementary files (Rummagene). Names were converted to human gene symbols, whatever the organism studied; row order is not kept.

Column: molecules-21-01011.nxml--Group
Caption: Treatments G1 and G5 using H3PO4 had TAN removal of more than 70% (**Table 3**)  Total Ammonia Nitrogen (TAN) removal performance of the different magnesium and phosphorus reagent combinations testedRep 1G1G2G3G4G5G6G7G8G9
Genes (7): BAG6, C6orf47, CLIC1, FUT1, GPANK1, MSH5, PRB3
